Source: Rummagene, which extracts columns of genes from supplementary tables. Genes are given as human symbols even where the study used another organism, and not in the table's order.

Genes (11): ATM CHEK1 EGFR HSPG2 LIG4 MAP2K7 MAPK7 PARP1 PRRT2 PTK2B RPS6KB1
Column: oncotarget-07-60087.nxml--IC50
Caption: Using two different siRNA targeting RAD5**1**  Ratio of IC50s for RAD51 knockdown and drug targets in three TNBC cell linesSCRPARP1P38DNA-PKS6KATMPAKLIG4CHK1PYK2HSP90GSK3DNA-PK(2)MEK (2)EGFRPDKPKCMEKPLCIGF-1RERK5

Paper: PMC5312370
